Paper: PMC7906755
Source: Rummagene, which extracts columns of genes from supplementary tables. Genes are given as human symbols even where the study used another organism, and not in the table's order.

Column: supplementary_materials_2910_ddaa256.docx-4-Closest_gene
Caption: childhood PRS. Results were similar in analyses excluding the proxy single nucleotide polymorphism (SNPs) (**Supplementary Material, Fig. S1**)  Click here for additional data file
Genes (62): HLA-DQB1 CHID1 FOCAD NFIB TNRC6A PHF21A EFEMP2 CRH GRIA1 HNF4G ADGRL2 TRAF3 TUSC3 LRRC37A2 HMGB1 NR2F1 TRIM27 TMEM182 ZFHX4 OR5W2 MEF2C TEX10 GNGT1 EPHA3 RSRC1 WBP2 ETAA1 DAXX TSNARE1 TMEM18 SLC35E2B SLIT2 RPS10 PEPD BMP2 UPK3B PRMT6 CLIC1 LST1 CALCRL C17orf67 GGNBP2 CCER1 GTPBP2 ETS2 SPHKAP FBXO33 GTF2IRD2 HLA-A PPHLN1 HLA-B PRKD1 IP6K2 PRRC2A ROBO1 SCAND3 PRKAR1B PPARG ALKAL2 TSBP1 ADPGK RFLNA
